Paper: PMC5487013
Source: Rummagene, which extracts columns of genes from supplementary tables. Genes are given as human symbols even where the study used another organism, and not in the table's order.

Column: pone.0179613.s002.xlsx-Cluster_1-GRHL3
Caption: of the genes present in each of the ten clusters can be found in **S2 File**  Cluster gene symbols.Excel file containing gene symbols for every k-means cluster.(XLSX)  Click here for additional data file
Genes (41): AMIGO2, ANPEP, ARHGAP24, BHLHE40, C3, CCKBR, CD177, CLVS2, CST1, CST2, CYP1B1, DLL3, EGFLAM, ELMO1, FAM184A, FOXA2, GLIPR1, GPX2, GYPB, HNF1B, LHX1, LOX, LRIG3, LYZ, NRCAM, NTS, PCDH19, PPP1R17, PRDM1, PRSS1, PRSS2, PSKH2, SAMD3, SCGB1A1, SHISA6, SOX17, STMN2, TMPRSS11E, TNFRSF9, TNFSF10, WNT8A

Column: pone.0179613.s002.xlsx-Cluster_2-DNAJC6
Genes (179): ABCA1, ACP3, ADAMTS12, ADAMTS6, ADGRG6, ADHFE1, AFF3, AKR1C1, AMY2B, ARHGAP6, ARHGDIB, ARID5B, ASIC1, ASXL3, ATG4A, ATOSA, BAMBI, BBS5, BNC1, BOC, CAB39L, CACNA1G, CAMK1G, CAP2, CCBE1, CCDC146, CCDC183, CCDC3, CDC20B, CFAP44, CLGN, CLSTN2, CNTN4, CNTN6, COL5A2, COLGALT2, CPE, CPEB4, CPED1, CSRP1, CTSO, CTTNBP2, CXXC4, CYP1A1, DACH1, DENND5B, DGKB, DGKI, DLK1, DLX5, DNAI4, DNAJC5G, DOCK9, DOK4, DOK6, DPY19L2, DYNC1I1, EDN1, ELAPOR1, EMP2, ERP27, F2RL2, FBN1, FIGNL2, FITM2, FLNC, FREM2, FRMD6, FRZB, FSIP2, FZD4, GBE1, GBP4, GHR, GLI3, GPR155, GTF2IRD2, GTF2IRD2B, GUCY1B1, GXYLT2, HCFC2, HEG1, HMGCLL1, HOXB3, IL1R1, IL6ST, INPP4B, INTS6L, JAG1, KCNA5, KCNJ13, KCNQ5, KCTD12, KIF26B, KIFAP3, LBH, LCP1, LHFPL6, LRP1B, LRRTM3, LTBP1, LURAP1L, LYST, MAP1A, MAP3K13, MAPK4, MGP, MLLT3, MMP15, MROH8, MYRF, NAALAD2, NEDD9, NETO1, NIPSNAP3A, NOSTRIN, NTRK2, NXPH2, ODAM, PAPPA, PDCD4, PLAGL1, PLCL2, PLD1, PLEKHA6, PLK2, PMP22, PPIL6, PPP1R12B, PRKCH, PRKD1, PROS1, PROX1, PRRX1, PTGR3, PTN, PWWP3B, PYGO1, RCSD1, RERG, RFTN1, RGL1, RGS13, RIN2, RNF150, ROBO2, SEMA3D, SESN3, SH3RF2, SIAH3, SLC17A8, SLC30A3, SLC6A16, SLITRK6, SMAD9, SOX5, SPOCK3, SPTLC3, ST3GAL1, ST3GAL6, ST7, ST8SIA1, SULF1, SULT1C4, SVIL, SYT10, TANC1, TANC2, TAS2R10, TBX18, TCF21, TCP11L2, TET2, TNFRSF19, TRANK1, YAF2, YPEL2, ZHX1, ZNF503

Column: pone.0179613.s002.xlsx-Cluster_3-AADACL3
Genes (252): A2ML1, ACOXL, ACTG2, ADAMTS16, AK5, ALDH1L2, AP1M2, AP1S3, ARFGEF3, ARHGEF5, ASS1, ATCAY, ATOH1, BCL11A, BEND4, BMAL2, C12orf56, C6orf132, CABLES1, CALN1, CAMKV, CBR1, CCDC169, CCDC172, CCL28, CCNA1, CD36, CD9, CDCP1, CEP15, CFAP95, CHAC1, CHAC2, CHEK2, CHRDL1, CHST4, CHST9, CKMT1A, CLC, CLU, CNTN1, CNTNAP3, COBL, COCH, CPT1A, CR2, CRABP1, CTAGE4, CTH, CUZD1, CYP2B6, CYP2S1, DNM3, DNMT3B, DOCK2, DPP4, DPPA3, DPPA4, DPPA5, DRAM1, DSCC1, DSEL, DTX3L, EIF4A2, ENPP1, EPHA1, EPHX3, ETS1, FAM124A, FBXL13, FGD4, FGF12, FGF19, FGF2, FGFR4, FHDC1, FOXB1, FRMPD4, FUT9, FZD5, GABRA3, GABRA5, GABRB3, GABRG1, GABRQ, GALNT17, GAP43, GCNT4, GLB1L3, GLDC, GNA14, GNG4, GPC4, GPR176, GRIA1, GRPR, GUCY2C, H1-1, H1-6, H2AC14, HERC5, HESX1, HLA-DRA, HPDL, HPGD, HSD17B6, HTR1D, IFI30, IFITM1, IL6, INA, INHBE, IRAK3, IRS4, ITPR3, KCND2, KCNG3, KCTD14, KIAA0040, KIF1A, KIF5A, KIT, KLKB1, LAMC2, LARGE2, LRP8, LRRC17, LRRC2, LUZP2, LY75, MACC1, MAMDC2, MCUB, MDGA2, MEGF10, MFSD2A, MGAT4C, MLKL, MME, MOCOS, MPV17L, MT1H, MT1M, MTFR2, MUC3A, MYB, MYC, NALCN, NANOGP8, NECAB1, NEFM, NELL2, NFE2L3, NIBAN1, NMI, NMU, NR5A2, NRIP3, NRK, ORC1, OTX2, PARP12, PARP14, PCK2, PCSK1, PDZD4, PIM2, PIPOX, PIWIL2, PLAAT3, PLP1, POLR3G, POU5F1B, PPM1E, PPP2R2C, PPP4R4, PRKG1, PRODH, PRUNE2, PSAT1, RAB17, RASGRF2, RFLNB, RGMB, RGS7BP, RINT1, RNF125, RNF133, RPRM, SAMHD1, SCGB3A2, SCNN1A, SEMG1, SERPINB4, SHISA9, SLC22A3, SLC27A2, SLC38A5, SLC43A1, SLC4A11, SLC7A11, SLC7A3, SLCO4C1, SLITRK3, SMPDL3B, SNTB1, SOCS1, SP110, SP140L, SPP1, SRY, ST8SIA3, STEAP1, STEAP2, SYT1, SYT6, TAC1, TACR1, TACR3, TAF4B, TC2N, TEX15, TFPI2, THBS2, TIMP4, TLCD1, TMEM132B, TNFAIP6, TNFRSF11B, TRHDE, TRIM22, TRIM36, TSACC, TTC39C, TUBB2A, TUBB2B, UGT8, UNC13A, VASH2, VAT1L, VEPH1, VGLL3, VSIG10, VSNL1, WIF1, ZDHHC22, ZFP42, ZNF483, ZNF560, ZNF860, ZSCAN10, ZYG11A

Column: pone.0179613.s002.xlsx-Cluster_4-CDA
Genes (56): ADGRG2, APOBEC3G, ARSL, ASB5, ATP12A, CALCR, CDHR1, CER1, CSMD1, CYP26A1, DKK4, DTWD2, EOMES, FGF17, FGF4, FSTL5, GAD1, GLIPR1L1, GPR39, GSC, IL17RD, KCNH5, KLF8, MFAP3L, MFAP4, MIXL1, MYCT1, MYO3B, MYORG, NEFL, NODAL, ODAD2, OR52A1, OR5P2, OR5P3, OVCH2, PCDH10, PCDH20, PMEPA1, QPCT, RGS7, SERPINE2, SHISAL2B, SLC39A8, SLC5A9, SLC6A15, SP5, STK32A, TBC1D2, TBX22, TBXT, TNS4, TRPA1, TTC39B, WNT3, ZIC2

Column: pone.0179613.s002.xlsx-Cluster_5-ELTD1
Genes (61): ADAM28, ADAMTS9, ALPK2, AMOT, ATP6V0D2, BMP10, BMPER, CBLN2, CCDC92, CDH10, CFC1, CFC1B, CNTNAP4, ESRRG, FBN2, FGF10, FREM1, GASK1B, GATA3, GREB1L, GRIA3, HAND1, HAPLN1, HEY1, HOXB2, IGF2, IGFBP5, ISL1, LIX1, LRP2, LRRC63, LRRN4, MEIS1, MEIS2, MICAL2, MYOF, NCAM1, NDNF, NID2, NRP1, PCDH7, PDGFRA, PGA3, PGA4, PGA5, PLCE1, PPP1R3C, PRTG, RARB, RHOBTB3, SCN7A, SEMA6D, SLC40A1, SVEP1, SYTL5, TBX20, TFPI, TMEM88, UNC5C, ZEB1, ZEB2

Column: pone.0179613.s002.xlsx-Cluster_6-IFI16
Genes (89): ACSF2, ADAM12, ADAMTS1, ADAMTS18, ADAMTS3, AHNAK, AMHR2, ANTXR2, APLNR, APOA2, ARHGAP28, ARRDC3, BMP2, BST2, C5, CAMK2D, CAPN2, CD99, CDH11, CGA, CHN2, CNTFR, COLEC12, COMMD3, CYP27A1, DAB2, DKK1, DNAH14, DNAH6, DUSP6, EPB41L3, EPB41L4A, EPHA4, EPHB3, EPSTI1, EYA1, FKBP9, FLRT2, FLRT3, FSHR, FYB2, GATA4, GLYATL2, GMPR, GRK5, HAS2, HGSNAT, ID4, IKZF2, IRX3, ITGA8, ITPRID2, JCAD, KEL, LEF1, LGR5, MACROH2A2, MSX2, NPY, NTF3, PLXNA2, PTCHD4, RASGRP3, RFTN2, RNF152, RSPO3, SDK2, SEMA3E, SETD7, SHISA3, SLC16A12, SLC46A3, SLC47A1, SLC9B1, SLIT2, SNAI2, STON1-GTF2A1L, TENM4, TFAP2A, TMEM100, TMEM144, TNC, TTC3, WIPF1, WLS, WNT5A, ZNF436, ZNF518B, ZNF521

Column: pone.0179613.s002.xlsx-Cluster_7-RNF207
Genes (159): ACSS2, ACTA1, ADAMTS15, ADGRD1, AKAP6, AMY1A, AMY2A, ANXA1, AQP1, AQP10, ARHGAP31, ART3, ATP1B1, ATP1B2, ATP1B4, BICC1, BLID, CADPS, CALB2, CALCRL, CAPN3, CASQ1, CCDC69, CDH13, CFTR, CKMT2, CNN1, COL12A1, COL6A3, COLQ, CPM, CPNE4, CPNE5, CREM, CYP2J2, DES, DSC3, DYSF, EEF1A2, EFHC2, EMCN, ENOX1, ENTREP1, FABP3, FAM78A, FAXDC2, FEZ1, FGF18, GABRB2, GATM, GPR158, GPR183, GSTM3, GUCY1A2, HACD1, HDAC9, HIPK3, IFIT1, ILDR2, INHBA, ISM1, ITGB6, KAT2B, KCNIP2, KCNJ3, KCNJ5, KLRK1, LGI2, LIPH, LMO7, LRCH2, LRRC10, LRRFIP1, MAB21L3, MBNL1, MGARP, MPPED2, MRAS, MTSS1, MYL2, MYO18B, MYOM2, MYPN, NDRG2, NFATC2, NKX2-5, NNT, NOG, NPPB, NPR3, PAG1, PALM2AKAP2, PARM1, PCGF5, PDE4D, PDE4DIP, PDGFD, PDLIM3, PDLIM5, PGAM2, PKIA, PLCL1, PLCXD3, PLEKHA7, PLPPR4, POPDC1, POPDC3, PPP1R14C, PRKCE, PRSS23, PXDC1, RASSF4, REEP1, REG3A, REN, RETREG1, RGN, RGS5, RRAD, RXRG, SCRG1, SCUBE3, SERPINF1, SH3BGR, SLC34A2, SLC4A4, SMOC2, SNAP25, SNAP91, SORCS1, SOX6, SRL, SYDE2, SYNE1, SYTL3, TBX4, TCEA3, TDO2, TGFBI, THBS1, TMEM117, TMEM163, TNNI3, TNNI3K, TPPP3, TRIM54, TRPC3, TSPAN15, TSPAN2, TXLNB, USP2, VGLL1, VTCN1, WNT11, XIRP2, ZFHX3, ZMAT4, ZNF385D, ZNF704

Column: pone.0179613.s002.xlsx-Cluster_8-ALPL
Genes (37): ABHD12B, ADCY2, CALB1, CAV1, CCL26, CGAS, CNMD, CR1L, CRIPTO, CRIPTO3, DCLK1, DPPA2, ETV4, GAL, GALNT3, GDF3, GPR160, GRID2, HHLA1, IDO1, L1TD1, NANOG, NLRP12, PLAAT5, PMAIP1, POU5F1, POU5F1B, PRDM14, PTPRZ1, SCG3, SFRP2, SOX2, SYT14, USP44, VRTN, ZIC3, ZNF578

Column: pone.0179613.s002.xlsx-Cluster_9-VCAM1
Genes (35): ACTA2, ACTN2, ANKRD1, APOBEC2, BMP5, CMYA5, CSRP3, FILIP1, GUCY1A1, LRRN3, LUM, MEF2C, METTL24, MYH6, MYL3, MYL4, MYL7, MYOCD, MYOM1, PLN, POPDC2, RBM24, RELN, RGS4, SLC8A1, SMPX, SMYD1, TBX5, TECRL, TGFB2, TMEM71, TNNT2, TTN, UNC45B, WNT2

Column: pone.0179613.s002.xlsx-Cluster_10-LOC643837
Genes (128): A2M, ABCA8, ABCD2, ABRA, ACSL1, ACTC1, ADPRHL1, ANGPT1, ASB2, BCO2, C1orf105, C7, CACNA1C, CACNA1D, CACNB2, CASZ1, CCDC141, CCDC60, CCDC80, CFAP221, CHRM2, CKM, CLIC5, CNTN5, COL3A1, CORIN, CORO6, CPEB2, CRHBP, CRIP2, CRYAB, CTNNA3, CYSLTR2, DCN, DPF3, EDNRA, ENO3, ENPEP, EPAS1, EPHA7, ERBB4, FBXO32, FBXO40, FGF16, FGF9, FHOD3, FRMD4B, FSD2, GABRP, GALNT5, GCOM1, HAND2, HCN1, HRC, HSPB7, HSPB8, HTR4, IGFBP7, ITGB1BP2, ITGB3, KCNH7, KCNIP4, KLHDC1, KLHL14, KLHL31, KLHL41, LAMA4, LDB3, LMOD1, LMOD2, LRRC39, MAB21L2, MAP3K20, MAPRE3, MASP1, MB, MBNL2, MECOM, MITF, MLIP, MSRB3, MYBPC3, MYH7, MYLK3, MYOZ2, NCALD, NEBL, NEXN, NIPSNAP3B, NKX2-6, NPNT, NPPA, NPR3, OLFML1, OTOGL, PALLD, PDE3A, PDZRN3, PGM5, PLAT, POSTN, PPARGC1A, PPP1R3A, PRSS35, PYGM, RASSF5, RBMS3, RYR2, S1PR1, SEMA3C, SGPP2, SLIT3, SLN, SORBS2, SYNPO2, SYNPO2L, TAFA4, TGM2, TMEM255A, TMOD1, TNNC1, TNNI1, TRDN, TRIM55, TSHZ2, XIRP1, ZBTB20, ZFPM2

Column: pone.0179613.s001.txt--LOC64
Caption: subsequently used for clustering analysis. The gene symbols of these genes are found in **S1 File**  Gene symbols.Text file containing the 1,108 gene symbols used for analysis.(TXT)  Click here for additional data file
Genes (921): A2M, A2ML1, ABCA1, ABCA8, ABCD2, ABHD12B, ABRA, ACOXL, ACP3, ACSF2, ACSL1, ACSS2, ACTA1, ACTA2, ACTC1, ACTG2, ACTN2, ADAM12, ADAM28, ADAMTS1, ADAMTS12, ADAMTS15, ADAMTS16, ADAMTS18, ADAMTS6, ADAMTS9, ADCY2, ADGRG2, ADGRG6, ADGRL4, ADHFE1, ADPRHL1, AGFG1, AHNAK, AK5, AKAP6, AKR1C1, ALDH1L2, ALDH7A1, ALPK2, ALPL, AMHR2, AMIGO2, AMOT, AMY1A, AMY2A, AMY2B, ANGPT1, ANKRD1, ANPEP, ANTXR2, ANXA1, AP1M2, APLNR, APOA2, APOBEC2, AQP1, AQP10, ARFGEF3, ARHGAP24, ARHGAP28, ARHGAP6, ARHGDIB, ARHGEF5, ARID5B, ARSL, ASB2, ASB5, ASIC1, ASS1, ATCAY, ATG4A, ATOH1, ATP12A, ATP1B1, ATP1B2, ATP1B4, ATP6V0D2, BAMBI, BBS5, BCL11A, BCO2, BEND4, BHLHE40, BICC1, BLID, BMAL2, BMP10, BMP2, BMP5, BMPER, BNC1, BOC, BST2, C12orf56, C1orf105, C5, C7, CABLES1, CACNA1C, CACNA1D, CACNA1G, CACNB2, CADPS, CALB1, CALB2, CALCR, CALCRL, CALN1, CAMK1G, CAMK2D, CAMKV, CAP2, CAPN2, CASQ1, CASZ1, CAV1, CBLN2, CBR1, CCBE1, CCDC141, CCDC146, CCDC172, CCDC183, CCDC60, CCDC69, CCDC80, CCDC92, CCKBR, CCL21, CCL26, CCL28, CCNA1, CD177, CD9, CD99, CDA, CDC20B, CDCP1, CDH1, CDH10, CDH11, CDHR1, CER1, CFAP221, CFAP44, CFC1, CFC1B, CFTR, CGA, CGAS, CHAC1, CHAC2, CHEK2, CHN2, CHRDL1, CHRM2, CHST4, CHST9, CKM, CKMT1A, CKMT2, CLC, CLGN, CLIC5, CLSTN2, CLU, CLVS2, CMKLR2, CMYA5, CNMD, CNN1, CNTFR, CNTN1, CNTN4, CNTN5, CNTN6, CNTNAP1, CNTNAP4, COBL, COCH, COL12A1, COL5A2, COLEC12, COLGALT2, COLQ, CORIN, CORO6, CPE, CPEB2, CPEB4, CPED1, CPM, CPNE4, CPNE5, CPT1A, CR1L, CR2, CRABP1, CREM, CRHBP, CRIP2, CRIPTO, CRYAB, CSMD1, CSRP1, CST1, CST2, CTAGE4, CTH, CTSO, CTTNBP2, CUZD1, CXXC4, CYP1A1, CYP1B1, CYP26A1, CYP27A1, CYP2B6, CYP2J2, CYP2S1, CYSLTR2, DAB2, DACH1, DCAF6, DCLK1, DCN, DENND5B, DES, DGKB, DGKI, DKK1, DKK4, DLK1, DLX5, DNAAF11, DNAH14, DNAH6, DNAI4, DNAJC5G, DNAJC6, DNM1, DNMT1, DOCK2, DOCK9, DOK4, DOK6, DPP4, DPPA2, DPPA4, DPPA5, DPY19L2, DRAM1, DSC3, DSCC1, DSEL, DTWD2, DUSP6, DYNC1I1, DYSF, EDN1, EDNRA, EEF1A2, EFHC2, EGFLAM, EIF4A2, ELMO1, EMCN, EMP2, ENOX1, ENPEP, ENPP1, ENTREP1, EOMES, EPAS1, EPB41L4A, EPHA1, EPHA4, EPHA7, EPHX1, EPSTI1, ERBB4, ERP27, ESRRG, ETS1, ETV4, EYA1, F2RL2, FAM124A, FAM184A, FAM78A, FAXDC2, FBN1, FBN2, FBXO40, FEZ1, FGD4, FGF10, FGF12, FGF16, FGF17, FGF18, FGF19, FGF2, FGF4, FGF9, FGFR4, FHDC1, FIGNL2, FILIP1, FITM2, FKBP9, FLNC, FLRT2, FOXA2, FOXB1, FREM1, FREM2, FRMD4B, FRMD6, FRMPD4, FRZB, FSD2, FSHR, FSIP2, FSTL5, FUT9, FYB2, FZD4, FZD5, GABRA5, GABRB2, GABRG1, GABRP, GABRQ, GAD1, GAL, GALNT17, GALNT5, GASK1B, GATA4, GATM, GBE1, GBP4, GCNT4, GCOM1, GHR, GLB1L, GLDC, GLI1, GLIPR1, GLIPR1L1, GLYATL2, GMPR, GNA14, GNG4, GPC4, GPR155, GPR158, GPR160, GPR176, GPR18, GPX2, GREB1L, GRIA1, GRID2, GRK5, GRPR, GSC, GSTM2, GTF2IRD2, GTF2IRD2B, GUCY1A2, GUCY2C, GXYLT2, GYPB, H1-1, H1-6, H2AC14, HACD1, HAND1, HAND2, HAPLN1, HAS2, HCFC2, HCN1, HDAC9, HEG1, HERC5, HESX1, HEY1, HGSNAT, HHLA1, HLA-DRA, HMGCLL1, HNF1B, HOXB2, HPDL, HPGD, HRC, HSD17B6, HSPB7, HSPB8, HTR1D, HTR4, ID4, IDO1, IFI16, IFIT1, IFITM1, IFNG, IGF2, IGFBP5, IGFBP7, IKZF2, IL17RD, IL1R1, IL6, IL6ST, ILDR2, INA, INHBA, INHBE, INPP4B, INTS6L, IRAK1, IRS4, ISL1, ISM1, ITGA8, ITGB1BP2, ITGB6, ITPRID2, JAG1, JCAD, KAT2B, KCNA5, KCND2, KCNG1, KCNH5, KCNH7, KCNIP2, KCNIP4, KCNJ1, KCNJ5, KCNQ5, KCTD12, KCTD14, KEL, KIAA0040, KIF1A, KIF26B, KIF5A, KIT, KLF8, KLHDC1, KLHL14, KLHL31, KLHL41, KLKB1, KLRK1, L1TD1, LAMA4, LAMC2, LARGE2, LBH, LCP1, LEF1, LGI2, LGR5, LHFPL6, LHX1, LIPH, LIX1, LMO7, LMOD1, LMOD2, LOX, LRCH2, LRP1B, LRP2, LRP8, LRRC10, LRRC17, LRRC2, LRRFIP1, LRRN4, LTBP1, LUM, LURAP1L, LUZP2, LY75, LYST, LYZ, MAB21L2, MAB21L3, MACC1, MACROH2A2, MAMDC2, MAP1A, MAP3K20, MAPK4, MASP1, MB, MBNL1, MBNL2, MCUB, MDGA2, MECOM, MEF2C, MEGF10, MEIS1, MEIS2, METTL24, MFAP4, MFSD2A, MGARP, MGAT4C, MGP, MICAL2, MITF, MIXL1, MLIP, MLKL, MME, MMP15, MOCOS, MPPED2, MPV17L, MRAS, MSRB2, MSX2, MT1H, MT1M, MTFR2, MTSS1, MYB, MYBPC2, MYC, MYCT1, MYH6, MYH7, MYL2, MYL4, MYL7, MYLK, MYO18B, MYOCD, MYOF, MYOM1, MYOM2, MYORG, MYOZ2, MYPN, MYRF, NAALAD2, NALCN, NANOG, NANOGP8, NCALD, NCAM1, NDRG2, NEBL, NECAB1, NEDD9, NEFL, NEFM, NELL2, NETO1, NEXN, NFATC2, NIBAN1, NID2, NKX2-5, NKX2-6, NLRP12, NMI, NMU, NNT, NODAL, NOG, NOSTRIN, NPNT, NPPA, NPPB, NPTXR, NPY, NR5A2, NRCAM, NRK, NRP1, NTRK2, NTS, NXPH2, ODAD2, ODAM, OLFML1, OR52A1, OR5P2, ORC1, OTOGL, OTX2, OVCH2, PAG1, PALLD, PALM2AKAP2, PAPPA, PARM1, PARP12, PARP14, PCDH10, PCDH19, PCDH20, PCDH7, PCGF5, PCK2, PCSK1, PDCD4, PDE4D, PDE4DIP, PDGFD, PDGFRA, PDLIM5, PDZD4, PGA4, PGA5, PGAM2, PGM5, PIM2, PIPOX, PIWIL2, PKIA, PLAAT3, PLAAT5, PLAGL1, PLAT, PLCE1, PLCL1, PLCL2, PLD1, PLEKHA6, PLEKHA7, PLK2, PLN, PLP1, PLPPR4, PLXNA2, PMAIP1, PMEPA1, PML, PMP22, POPDC1, POPDC2, POSTN, POU5F1, POU5F1B, PPARGC1A, PPIL6, PPM1E, PPP1R12B, PPP1R14C, PPP1R17, PPP2R2C, PPP4R4, PRDM1, PRDM14, PRKCE, PRKCH, PRKD1, PRKG1, PRODH, PROS1, PROX1, PRRX1, PRSS1, PRSS2, PRTG, PRUNE2, PSAT1, PSKH2, PTGR3, PTN, PTPRZ1, PWWP3B, PXDC1, PYGM, PYGO1, QPCT, RAB17, RARB, RASGRF2, RASGRP1, RASSF4, RASSF5, RBM24, RCSD1, REEP1, REG1A, RELN, REN, RERG, RFLNB, RFTN1, RFTN2, RGL1, RGMB, RGN, RGS1, RGS4, RGS5, RGS7, RGS7BP, RIN2, RING1, RINT1, RNF125, RNF150, RNF152, RNF207, ROBO2, RPRM, RRAD, RSPO1, RXRG, RYR2, S1PR1, SAMHD1, SCGB1A1, SCN7A, SCNN1A, SCRG1, SDK2, SEMA6A, SEMA6D, SEMG1, SERPINB4, SERPINE2, SERPINF1, SETD7, SFRP2, SGPP2, SGSM3, SHISA6, SHISA9, SHISAL2B, SKP2, SLC16A12, SLC17A8, SLC27A2, SLC40A1, SLC47A1, SLC4A11, SLC4A4, SLC5A9, SLC6A15, SLC6A16, SLC7A11, SLC8A1, SLC9B1, SLCO4C1, SLIT2, SLITRK6, SLN, SMAD9, SMIM29, SMOC2, SMPX, SMYD1, SNAI2, SNAP25, SNAP91, SNTB1, SOCS1, SORBS2, SORCS1, SOX17, SOX2, SOX5, SOX6, SP110, SP140L, SP5, SPOCK1, SPP1, SRL, SRY, ST7, ST8SIA1, STEAP1, STEAP2, STMN2, STON1-GTF2A1L, SULF1, SULT1C4, SVEP1, SVIL, SYDE2, SYNE1, SYNPO2, SYNPO2L, SYT1, SYT10, SYT14, SYT6, SYTL5, TAC1, TACR1, TAF4B, TAFA4, TANC1, TANC2, TAS2R10, TBC1D2, TBX18, TBX20, TBX22, TBX4, TBX5, TBXT, TC2N, TCEA1, TCF21, TCP11L2, TDO2, TECRL, TENM4, TET2, TEX15, TFAP2A, TFPI, TFPI2, TGFB2, TGFBI, TGM2, THBS1, THBS2, TIMP4, TLCD1, TMEM100, TMEM117, TMEM144, TMEM255A, TMEM71, TMEM88, TMOD1, TMPRSS11E, TNC, TNFAIP6, TNFRSF11B, TNFRSF19, TNFRSF9, TNFSF10, TNNC1, TNNI1, TNNT2, TNS4, TPPP, TPX2, TRANK1, TRAPPC10, TRAT1, TRDN, TRHDE, TRIM22, TRIM54, TRIM55, TRPA1, TSACC, TSHZ2, TSPAN15, TSPAN2, TTN, TUBB2A, TUBB2B, TXLNB, UGT8, UNC45B, UNC5C, USP2, USP44, VASH2, VAT1L, VCAM1, VEPH1, VGLL1, VRTN, VSIG10, VSNL1, VTCN1, WIF1, WIPF1, WLS, WNT11, WNT2, WNT5A, WNT8A, XIRP1, XIRP2, YAF2, YPEL2, ZBTB20, ZDHHC22, ZEB1, ZEB2, ZFP42, ZFPM2, ZHX1, ZIC1, ZIC2, ZMAT4, ZNF48, ZNF518B, ZNF521, ZNF560, ZNF578, ZNF704, ZNF711, ZNF860, ZSCAN10, ZSCAN22, ZYG11A
